Gene lists read by software from the paper's tables and supplementary files (Rummagene). Names were converted to human gene symbols, whatever the organism studied; row order is not kept.

Genes (38): KCNE2, SCN2B, TRDN, SCN9A, KCNE3, TGFB3, DSC2, KCND3, LMNA, SCN1B, NUP155, JUP, KCNQ1, CALM1, KCNA5, SCN3B, KCNJ5, CACNA1C, AKAP9, NPPA, KCNH2, CASQ2, CACNB2, DSP, KCNJ2, KCNE1, SCN4B, GJA5, HCN4, RYR2, PKP2, DSG2, GPD1L, ABCC9, TMEM43, CAV3, SCN5A, ANK2
Column: 13052_2017_Article_421.nxml--Arrhythmias
Caption: trained neighbor. On arrival EMS found her asystolic and carried on cardiopulmonary resuscitation for **2**  Single nucleotide polymorphisms (dbSNP) identified in genes encoding enzymes involved in propranolol’s metabolism and pharmacokineticsCYP2D6CYP2C19ORM1UGT1A7UGT2B7

Genes (45): ACTN2, ACTC1, KRAS, RBM20, DES, RIT1, CAV3, GATAD1, TNNC1, GLA, BAG3, TMPO, PRKAG2, FKTN, BRAF, MYH7, LDB3, NRAS, MYL3, NEXN, MIB1, CSRP3, CALR3, PTPN11, LAMA4, PLN, LAMP2, MYL2, SGCD, NF1, RAF1, PRDM16, MYH6, MYPN, DMD, CRYAB, TCAP, ANKRD1, JPH2, EYA4, NNT, MYOZ2, DTNA, MYBPC3, SOS1
Column: 13052_2017_Article_421.nxml--Cardiomyopathies

Genes (5): UGT1A7, CYP2D6, CYP2C19, UGT2B7, ORM1
Column: 13052_2017_Article_421.nxml--Gene

Paper: PMC5693590
